Source: Rummagene, which extracts columns of genes from supplementary tables. Genes are given as human symbols even where the study used another organism, and not in the table's order.

Genes (1347): A2ML1, AADAT, AATF, ABCA1, ABCC10, ABCC6, ABCD4, ABCF1, ABCG1, ABHD3, ACADVL, ACAP3, ACBD5, ACBD6, ACP1, ACP3, ACTN2, ACTN4, ACTR3, ADAMTS12, ADAR, ADD3, ADGRB1, ADNP, ADRB2, AFF3, AGBL1, AGBL4, AHCY, AHNAK, AHNAK2, AIFM1, AIM2, AIMP2, AKAP10, AKAP13, AKAP6, AKAP9, AKR1C8, ALB, ALDH9A1, ALDOA, ALOX12B, ALYREF, AMBN, AMD1, AMIGO1, ANGPTL2, ANK2, ANKEF1, ANKRD11, ANKRD12, ANKRD26, ANKRD27, ANKRD31, ANKS1A, ANXA4, AP2A1, AP2B1, AP2M1, AP2S1, AP5Z1, APEH, API5, APOB, APOBEC4, APPL2, ARCN1, ARF4, ARFGEF1, ARG1, ARHGAP10, ARHGAP11A, ARHGAP17, ARHGAP28, ARHGAP40, ARHGEF5, ARL6IP4, ARPC1B, ARPC2, ARPP19, ARRDC5, ARV1, ASAP3, ASPN, ASPRV1, ATAD2, ATAD3C, ATF7IP, ATOH1, ATP10D, ATP13A2, ATP1A1, ATP1B3, ATP5F1A, ATP5F1B, ATP5F1C, ATP5MG, ATP5MK, ATP5PB, ATP6V1E1, ATRX, ATXN2L, AUP1, AURKAIP1, AVIL, BAG2, BANF1, BAZ1B, BBS4, BCAR3, BCLAF1, BLM, BLMH, BLTP3A, BNC1, BNIP1, BOP1, BRD2, BRIX1, BRSK1, BRWD3, BTBD8, BUB1, BYSL, BZW1, C11orf16, C18orf63, C1QB, C1QBP, C1orf105, C1orf226, C1orf35, C1orf87, C2orf81, C5orf47, C6orf89, CA10, CACNA2D1, CAD, CALCOCO1, CALML5, CALU, CAMK2D, CAMSAP1, CAMSAP2, CAPN1, CAPN6, CAPNS2, CAPRIN1, CAPZA1, CAPZB, CARD11, CASP14, CASP8AP2, CAT, CBR1, CBR4, CBX5, CC2D2A, CCAR2, CCDC117, CCDC134, CCDC177, CCDC182, CCDC22, CCDC59, CCDC88A, CCDC93, CCIN, CCNC, CCT2, CCT3, CCT4, CCT5, CCT6A, CCT7, CCT8, CD109, CD4, CD44, CDH2, CDKN2A, CDO1, CDSN, CEBPA, CEBPZ, CENPE, CENPF, CENPT, CENPV, CEP112, CEP152, CEP290, CEP295, CEP63, CEP85, CERCAM, CFAP20DC, CFAP43, CFL1, CHCHD3, CHD1, CHD1L, CHI3L2, CHTOP, CIAO2B, CIAPIN1, CIDEA, CIRSR, CIZ1, CKAP4, CLEC12A, CLEC6A, CLINT1, CLNS1A, CLTA, CLTC, CMBL, CNN2, CNOT8, CNTD1, CNTLN, CNTN4, CNTRL, COA8, COL14A1, COPS3, COX17, CP, CPA4, CPNE5, CPNE8, CPS1, CPT1A, CRAT, CREB5, CRYBG2, CSE1L, CSF3R, CSGALNACT2, CST9, CTDP1, CTRL, CTSA, CTSD, CTTN, CUL1, CUL3, CUL4A, CWF19L2, CXXC1, CYP7A1, CYRIB, DAB2, DAB2IP, DARS1, DBI, DBT, DCD, DDB1, DDX17, DDX18, DDX21, DDX27, DDX39B, DDX41, DDX5, DDX54, DDX56, DDX6, DDX60L, DEF6, DEPDC4, DES, DEUP1, DHCR24, DHX15, DHX16, DHX9, DIS3, DKC1, DMKN, DMRTC2, DMTF1, DNAH1, DNAJA1, DNAJA2, DNAJC1, DNTTIP2, DOCK8, DPM1, DPP4, DRC3, DSC1, DSC3, DSG1, DSG2, DSG4, DSP, DST, DSTN, DUSP14, DZIP1, E2F7, E4F1, EBNA1BP2, ECM1, ECPAS, EEA1, EEF1B2, EEF1D, EEF1G, EEF2, EFCAB5, EFTUD2, EGFR, EIF3A, EIF3I, EIF4A3, EIF4G1, EIF6, ELAC1, ELAVL1, EMD, ENAH, ENDOD1, ENO1, ENTPD3, EPB41, EPB41L5, EPCIP, EPN2, EPPIN, EPPK1, EPRS1, ERBB2, ERBB4, ERCC4, ERCC6L, ERH, ERI2, ERRFI1, ETAA1, EVPL, EWSR1, EXOC6, FAAH, FAM120A, FAM133B, FAM135A, FAM184A, FAM186B, FAM81A, FAM9C, FANCD2, FANCM, FASN, FBL, FBLN1, FBXL5, FBXL7, FCRL3, FER, FEZ1, FGA, FGB, FGD6, FGF18, FGFR1, FHOD1, FILIP1, FILIP1L, FLG, FLG2, FLNA, FLNB, FLYWCH2, FMNL2, FN1, FOXP4, FRS2, FRY, FSCN1, FSD1L, FTSJ3, FXR1, GAB1, GAB2, GAB4, GABBR2, GABPB2, GABRR1, GALNT18, GAPDH, GAPVD1, GAR1, GAREM1, GARNL3, GARRE1, GART, GBA1, GBP3, GCC2, GCFC2, GCG, GCN1, GFRAL, GGCT, GIN1, GJA9, GLB1L2, GMPR2, GMPS, GNB4, GNGT2, GNL3, GOLGA6L2, GOLGA7B, GOLM1, GPATCH4, GPC3, GPI, GPR153, GPR158, GPR179, GPR83, GPRASP1, GPRASP2, GPRIN3, GRB2, GREM2, GRIPAP1, GSDMA, GSN, GSPT1, GSTM2, GSTM3, GSTO1, GSTP1, GTPBP4, GUCA1C, H1-0, H1-10, H1-2, H2BW2, H4C1, HAL, HCFC1, HDAC9, HEATR1, HELLS, HERC5, HESX1, HGH1, HIBADH, HIGD1A, HIP1R, HM13, HMGA1, HMOX1, HNRNPA0, HNRNPA2B1, HNRNPA3, HNRNPAB, HNRNPC, HNRNPF, HNRNPH1, HNRNPK, HNRNPL, HNRNPM, HNRNPR, HNRNPU, HOOK1, HOXC10, HOXD3, HP, HPN, HPX, HRH1, HRNR, HS1BP3, HSD17B4, HSD17B8, HSP90AB1, HSPA2, HSPA5, HSPA8, HSPA9, HSPB1, HSPB8, HSPD1, HUWE1, IAH1, IARS1, ICMT, ID2, IDE, IDH1, IFI44L, IFNK, IFT54, IGF1R, IKBIP, IL10, IL23R, ILF2, ILF3, IMMT, IMPDH1, IMPDH2, INAVA, INPPL1, INTS3, IPO7, IPO9, IQCN, IQGAP1, IREB2, ISG15, ISY1, ITIH4, ITPR3, ITPRID1, IVL, JUP, KAT6B, KCNH8, KCNK18, KIAA0586, KIAA1328, KIF11, KIF14, KIF23, KIF2C, KIF5C, KIF7, KLF8, KLK5, KLRC4, KMT2C, KNOP1, KPLCE, KPNA3, KPNB1, KPRP, KRR1, KRT1, KRT10, KRT13, KRT14, KRT15, KRT16, KRT17, KRT18, KRT19, KRT2, KRT23, KRT24, KRT3, KRT31, KRT32, KRT33A, KRT33B, KRT34, KRT35, KRT36, KRT38, KRT4, KRT5, KRT6A, KRT6C, KRT7, KRT75, KRT77, KRT78, KRT79, KRT8, KRT80, KRT82, KRT83, KRT84, KRT85, KRT9, KTN1, KY, L1CAM, LAMB3, LARP4, LAS1L, LCE4A, LCOR, LCTL, LDHA, LEFTY2, LEKR1, LGALS1, LGALS3, LGALS7, LGALSL, LGR4, LIMA1, LINS1, LMNA, LMNB1, LRIT1, LRP1, LRRC15, LRRC27, LRRC34, LRRIQ3, LRRK1, LSMEM1, LTN1, LTV1, LUC7L, LUZP2, LYAR, MACF1, MACROH2A1, MAD1L1, MAGEB3, MAGEC3, MAGED2, MAGI1, MAML1, MAN2A2, MAOB, MAP1B, MAP3K1, MAP3K19, MAP4, MAP4K4, MAPK1IP1L, MATR3, MAU2, MBD2, MCM3, MCM4, MCM5, MCM6, MCM7, MDGA2, MDH1B, MDN1, MGA, MGST3, MIA3, MISP, MKI67, MMRN1, MMS22L, MPDZ, MPHOSPH10, MPO, MRPL16, MRPL44, MRPS15, MRTFB, MSH3, MTCH2, MTERF4, MTFMT, MTMR6, MTNAP1, MTPN, MUC13, MUC19, MUL1, MYBBP1A, MYH11, MYH13, MYH14, MYH15, MYH16, MYH8, MYH9, MYL6, MYO5C, MYO6, NABP2, NADK, NAIF1, NANOS2, NAV3, NBN, NCCRP1, NDC80, NDN, NDUFAB1, NEB, NEK11, NEK6, NES, NEXMIF, NFIB, NGLY1, NHEJ1, NHERF2, NHP2, NIFK, NIP7, NKAP, NKAPD1, NKTR, NLRP2, NLRP2B, NOC2L, NOC3L, NOL11, NOL6, NOLC1, NONO, NOP10, NOP14, NOP2, NOP53, NOP56, NOP58, NOX1, NPC1L1, NPIPB6, NPLOC4, NPM1, NPRL3, NRAP, NRBF2, NRBP1, NRXN1, NSA2, NSD2, NSRP1, NSUN2, NUCLEOLIN, NUDC, NUFIP2, NUMA1, NUP107, NUP153, NUP155, NUP205, NUP214, NUP35, NUP85, NUP88, NUP93, NUP98, NXN, OBSCN, ODF2L, OFD1, OGFR, OGT, OMD, OR1L8, OR4C45, OR7A5, OSBPL10, OTOF, OTUB1, OXA1L, P4HB, PABPC1, PABPC4, PAICS, PALM2AKAP2, PAPOLG, PAPPA2, PARP1, PARP8, PBK, PBLD, PCARE, PCBP1, PCBP2, PCDHB6, PCDHGA5, PCGF2, PCGF5, PCLAF, PCNX1, PCYOX1, PDCD11, PDE2A, PDE5A, PDE8A, PDIA3, PDLIM1, PDPK1, PDPN, PDZD9, PEAK1, PEG10, PEX11B, PEX12, PEX5, PFKFB2, PGAM5, PGBDF, PHB2, PHF14, PHF21B, PHIP, PHKA2, PIAS1, PICALM, PIK3C2B, PIK3R4, PIP, PITPNB, PKD2, PKD2L1, PKM, PKN3, PKP1, PLA2G4C, PLAGL1, PLBD2, PLCD4, PLCL1, PLEC, PLG, PLP2, PLXDC2, PLXNC1, PMF1, PMFBP1, PMPCB, PNN, POF1B, POLQ, POLR2A, POLR2E, POLR2H, POP1, PPA1, PPIA, PPIG, PPIP5K1, PPL, PPP1CC, PPP1R12A, PPP1R13B, PPP1R1C, PPP1R21, PPP2R1A, PPP2R2A, PPP2R5C, PPP6C, PRAG1, PRDM13, PRDX1, PRDX2, PRDX4, PRDX5, PRDX6, PRKDC, PRMT1, PRMT5, PRPF19, PRPF31, PRPF40B, PRPF8, PRPH, PRR14, PRSS1, PRSS3, PSG4, PSIP1, PSMA1, PSMA2, PSMA3, PSMA5, PSMA6, PSMB2, PSMB3, PSMB4, PSMB5, PSMB7, PSMD11, PSMD2, PSMD3, PSME3, PTBP1, PTCHD4, PTGFR, PTH1R, PTPN11, PTPN12, PTPN23, PTPRO, PTPRR, PTS, PWP1, PWP2, QPCTL, QRICH1, RAB19, RAB29, RAB3GAP2, RAB7A, RACGAP1, RACK1, RAD52, RAD54L2, RAET1G, RAI1, RALY, RAN, RANBP2, RANGAP1, RAP1GAP, RAPGEF1, RAPGEF6, RAPSN, RARA, RARG, RARS1, RASAL2, RASSF1, RASSF7, RB1CC1, RBBP6, RBM14, RBM23, RBM39, RBM8A, RBMX, RCC2, RCN1, RCN2, REEP5, RELCH, REM1, REPIN1, REPS1, REPS2, REST, RFC3, RGS10, RGSL1, RIF1, RIPK2, RLBP1, RMDN2, RNF182, RNF19B, RNF214, RNF31, RNF8, RNH1, RNPS1, RO60, ROCK2, RP9, RPA1, RPA3, RPF2, RPGRIP1L, RPL10, RPL10A, RPL11, RPL12, RPL13, RPL15, RPL18, RPL18A, RPL19, RPL21, RPL22, RPL23, RPL23A, RPL24, RPL27, RPL27A, RPL28, RPL29, RPL3, RPL30, RPL31, RPL32, RPL34, RPL35, RPL35A, RPL36, RPL37A, RPL38, RPL4, RPL5, RPL6, RPL7, RPL7A, RPL7L1, RPL8, RPL9, RPLP1, RPLP2, RPN1, RPN2, RPS11, RPS12, RPS13, RPS14, RPS15, RPS15A, RPS16, RPS17, RPS18, RPS19, RPS2, RPS20, RPS21, RPS23, RPS24, RPS25, RPS27, RPS27L, RPS28, RPS29, RPS3, RPS3A, RPS5, RPS6, RPS7, RPS8, RPS9, RRM1, RRP1, RRP12, RRP36, RRP9, RRS1, RSL1D1, RSL24D1, RTCB, RTF1, RUFY2, RXFP3, S100A11, S100A14, S100A16, S100A4, S100A6, S100A9, S1PR2, SACK1H, SACM1L, SAMD4A, SART1, SASH1, SBF2, SBSN, SCAF4, SCAMP3, SCAND3, SCD, SCFD1, SCML2, SCN11A, SCUBE2, SDAD1, SDC4, SDF4, SEC16A, SELENBP1, SELENOW, SEMA3G, SEMG1, SEMG2, SERBP1, SERPINA12, SERPINB10, SERPINB12, SERPINB13, SERPINB5, SF3A1, SF3A3, SF3B1, SF3B2, SF3B3, SF3B5, SFN, SFPQ, SFRP2, SFXN1, SFXN3, SGO2, SH3RF2, SHC1, SHC3, SHF, SHISAL2B, SHTN1, SKP1, SLAIN1, SLC16A1, SLC16A3, SLC22A24, SLC25A1, SLC25A10, SLC25A11, SLC25A22, SLC25A24, SLC25A3, SLC25A48, SLC25A5, SLC26A4, SLC3A2, SLC43A1, SLC4A7, SLC7A5, SLCO1B1, SLCO1B3, SLMAP, SMARCA5, SMC1A, SMC3, SMC4, SMG7, SNAP25, SNCAIP, SNRNP200, SNRPA1, SNRPD2, SNU13, SNW1, SNX14, SNX19, SNX9, SOAT2, SON, SP1, SP140, SP4, SPAG5, SPARCL1, SPEF2, SPEN, SPP2, SPRR1B, SPTA1, SPTBN2, SPTLC2, SPZ1, SQSTM1, SRC, SREK1IP1, SRP68, SRRM1, SRRM2, SRSF3, SS18, SSBP4, SSR4, STAB2, STAT3, STATH, STAU2, STK31, STK38, STK38L, STON2, STOX1, STRC, STRN, STX7, STXBP5L, SUB1, SUCLA2, SULF1, SUMO1, SURF6, SUZ12, SYPL1, SYT2, TAGLN2, TALDO1, TAOK1, TARS3, TBC1D22A, TBL3, TCAF2, TCEAL4, TCOF1, TCP1, TECR, TEDC2, TENT5D, TEP1, TET2, TFEB, TFRC, TGDS, TGM1, TGM3, TGM7, THAP7, THBS2, THOP1, THRAP3, TIA1, TICAM1, TIMM10B, TIMM13, TIMM50, TK1, TKT, TLN2, TMED10, TMED3, TMED9, TMEM131L, TMEM165, TMEM191C, TMEM33, TNPO2, TNRC6A, TNRC6C, TOB1, TOGARAM1, TOM1L1, TOMM22, TOP1, TPI1, TPM3, TPM4, TPP1, TPR, TRAF3IP2, TRAF3IP3, TRAFD1, TRAIP, TRAP1, TRHR, TRIM28, TRIM29, TRIM47, TRIP11, TRIP13, TRIP6, TSGA10IP, TTC3, TTLL2, TTLL7, TUBA4A, TUBB, TUBB3, TUBB4A, TUBB4B, TUBB6, TUFT1, TXLNA, TXN, TXN2, TXNDC12, TYMP, UBALD1, UBAP1, UBAP2, UBAP2L, UBE2W, UBLCP1, UCHL3, UGGT2, UNC13A, UPP2, UPRT, UQCRC2, USH2A, USP12, USP27X, USP5, UTP14A, UTP15, UTP18, UTP3, UTP6, UTRN, VARS1, VCP, VDAC1, VIM, VKORC1, VPS11, VPS13C, VPS13D, WARS1, WBP2, WBP2NL, WDR12, WDR36, WDR43, WDR62, WDR75, WDR76, WDR77, WEE2, WRNIP1, WWTR1, XPO1, XPO5, XPOT, XRCC5, XRCC6, XYLT1, YBX1, YBX3, YLPM1, YTHDF3, YWHAB, YWHAE, YWHAG, YWHAQ, YWHAZ, YY1, ZBED3, ZBTB14, ZC3H11A, ZC3HAV1, ZCCHC17, ZEB1, ZEB2, ZFR, ZFYVE9, ZHX2, ZNF132, ZNF148, ZNF184, ZNF207, ZNF219, ZNF227, ZNF239, ZNF326, ZNF385B, ZNF394, ZNF436, ZNF461, ZNF471, ZNF502, ZNF507, ZNF521, ZNF532, ZNF592, ZNF622, ZNF772, ZNF831, ZNF862
Column: SC-015-D4SC02350A-s002.xlsx-SHC1_in_vivo_IP_Normalized-Gene_names

Paper: PMC11342145
